Paper: PMC8326974
Source: Rummagene, which extracts columns of genes from supplementary tables. Genes are given as human symbols even where the study used another organism, and not in the table's order.

Column: Data_Sheet_2.docx-3-Gene_ID
Caption: and Central Macedonia, respectively. Details of farm locations and environmental factors are presented in **Supplementary Table 1**  Click here for additional data file
Genes (17): AHR, ALOX15, BLTP2, CCR3, CSTA, FAM13B, LPCAT2, MCTP1, PADI2, PADI4, SEMA3A, SLCO4C1, SMPD3, SYNE1, TM4SF5, TPP2, TRMT1L

Column: Data_Sheet_2.docx-6-Gene_ID
Caption: and Central Macedonia, respectively. Details of farm locations and environmental factors are presented in **Supplementary Table 1**  Click here for additional data file
Genes (12): AP5M1, DIS3, GASK1B, IKZF3, IL33R, LY96, MPP7, NAA25, PHF21A, S1PR1, TPP2, TRPM2
